Source: Rummagene, which extracts columns of genes from supplementary tables. Genes are given as human symbols even where the study used another organism, and not in the table's order.

Genes (49): FBLN1 VCAM1 APOC4 S100P GNPTG SERPINA6 COL18A1 DNAJB11 MET IDH2 HP HGD SLC38A10 CRP H2AC14 IGL IGDCC4 C4BPA LRRN1 COL1A2 GOT1 LRG1 SPARCL1 LUM CNTN3 NUCB1 ANTXR2 PPA2 HSPA8 TARS1 SCGB1A1 CPS1 GC CAPZB ETF1 GSS NOTCH1 PROC GBE1 CD59 HPR ALDH1A1 NOTCH3 FYB1 PLXNB1 ITGA5 PROS1 WARS1 C4BPB
Column: 41598_2024_67072_MOESM1_ESM.docx-2-Name

Genes (855): CNTN1 DDT PPP1R7 C1orf56 CALML5 TXNDC17 EHD1 MDH1 BTD NPC2 APEH ASGR2 SERPIND1 HEG1 CORO1A SERPINF1 NSFL1C C5 TPP1 FYB1 STIP1 PSMA7 ACTA1 RELN PCOLCE2 SERPINA11 TKT C4B PLXDC2 S100P COPS3 GLUL CDH17 IL1RAP PARVB CA2 ENPEP H4C1 APOF STK24 C4A VPS35 PTPRS CPB2 NIT1 GALNT2 AMDHD1 FERMT3 COL6A3 COL18A1 CD163 H2BC15 GOT2 STXBP5 HLA-A EIF4A2 ITGA2 CAT FTL AOX1 AZGP1 IGFBP7 YWHAZ MMP9 PSMA6 KLKB1 EIF4G1 NRP1 DPEP2 VASP RAB6A TXN FBLN1 GALNT5 ANXA6 DMTN PLXNB1 CFI THBS4 ADA2 HSPA4 UROC1 RBP4 PGAM1 OIT3 PRAP1 PLG AXL FUCA1 FKBP1A LBP ECH1 IGF2R COL6A1 SELE F8 ISG15 PROC ERAP1 SPTAN1 A1BG EEF2 GGCT JUP PCCA HBB HEXB ARF1 SOD1 C8B LTA4H IGFALS COPS4 RARRES2 B2M AMBP PBLD COLEC10 LDHB MAN2C1 KRT6B GC TSNAX SELL CD248 EFEMP1 SELENBP1 GUSB PPA2 PNLIP IL1R2 FCN2 SERPINA3 CPN2 GSTA2 ROBO4 COL5A3 C4BPA PTPN6 NAGK APOA1 MIF YWHAG FCGR2A F7 H3-3B COLEC11 APOC3 CALR COL4A2 CST3 HRG DBI DLD GDI1 PCBP1 ACOX2 PRG4 F5 CD84 CUL1 BAAT AGXT CSF1R YWHAE ADAMTS13 ACP5 GALM LILRB2 G6PD PSMB5 GSN AHSG CAPG PRDX2 CTTN SERPINF2 CEMIP VPS37A NRP2 NCAM2 B3GAT3 HBD HYOU1 ARHGAP1 ICAM1 CHIT1 HGFAC ARPC5 RBKS EXTL2 ASS1 C9 ENO1 PLTP UBE2N PSMB1 GSR SVEP1 CETP PCDH18 USO1 HPR SERPINA5 KIT HABP2 LPA CD109 RAP1B TPM1 HSP90B1 AHSP ALDOC DNAJB11 DSC2 HSPB1 MYL12A KCTD8 SCGB3A1 PDGFRB PSMB4 CTSD TYRO3 GPT F12 CRYZ BPIFB1 CD93 CR2 FGL1 NOTCH1 ACTR3 C7 PKLR APP PSME2 GLO1 NQO2 CTSA PRDX1 ICOSLG ISLR SULT1A1 CFB HPX CHI3L1 PLEK MYH9 ACO1 TPM4 SFTPB ENDOD1 GOT1 RAD23B SCGB1A1 TNXB SDK2 SAA1 PCDH12 ACTN1 AGL STAB1 PROZ C8A MYL1 PF4V1 FAP ARPC4-TTLL3 TPM3 FAM3C CILP CACNA2D1 LDHA PAK2 COL1A2 MMUT A2M P4HB ITGA1 ADAMTSL4 FGL2 PAM LSR APOD ALDOB MXRA5 FBP1 IGFBP3 H2AC14 XPNPEP2 C2 WARS1 FCGBP CDHR2 PZP UNC80 PA2G4 CKM PAFAH1B2 TPI1 SH3BGRL3 KCTD12 B3GNT2 CRISP3 TTR CRP PODXL NASP CLIC1 LRRN1 SDK1 FGFBP2 LILRA3 ITIH4 CNDP1 ADH6 CPB1 FLNC SERPINA6 FCN3 TIMP1 CLSTN1 ETF1 CTSB ANTXR1 GSTP1 LAMP1 PITHD1 JCHAIN VCP AMY2A ATP5F1B RASIP1 PSMA5 SERPINA1 SERPINA4 CFHR1 ARPC2 PGD QPRT ALDH1A1 SHBG REG1A CA1 SERPINE1 F13B ITIH3 PYGB PPIA CHL1 PLIN3 BASP1 CFL1 LTBP1 ABAT ARHGDIB IDH1 ENG PEPD PTPRF RAB7A S100A7 HPRT1 BLVRB CAPZA1 KPNB1 GDI2 DEFA3 TTN HP LGALSL LMAN2 EEF1G PRKAR2A ENTPD5 APOA5 CD14 HBA1 SAA2-SAA4 CTBS PI16 F10 HEBP2 YWHAB MET SIRPB1 SERPINB1 GSTM4 ORM1 TNC PLXNB2 PF4 QDPR IGFBP4 PTX3 CALM2 ST3GAL6 HGD SERPINA10 TARS1 CPQ COMP DSG2 NPEPPS PEBP1 LSAMP PTPRJ B4GALT1 PRG2 ILK ADIPOQ TKFC C1S PGK1 YWHAQ PROS1 CES1 KNG1 PIP4K2A TUBB1 ATRN LRP1 RNASE1 APOA4 CD59 DPP4 ADH1B DNAJC3 TF ALDH9A1 PARK7 HSPG2 DBH MASP1 SUCLG1 SLC3A2 USP14 APMAP VCAN UGP2 PDIA4 ITGA5 LAMB2 SERPINC1 COL6A2 UBB GAPDH TFRC CA3 CRELD1 BCHE CAPN1 FCGR3A RPLP0 FLNB HPD PTPRM MCAM C1QB APOE FBN1 ABHD14B ART4 HSPH1 AK1 CLEC4M VIM MAP4 AGRN HLA-C HSPA9 FCGR3B S100A11 ARG1 CLEC3B APOC4 PLEC MRC2 LCN2 BST1 MADCAM1 CBS CTSF CDC37 HMGCS2 SOD2 ADGRF5 LYVE1 VTN SDC4 RPIA CPN1 CFD EGFR STAT5B SERPINA7 PTGDS CFH C1R IGDCC4 C1QA CDH5 ALPL TRIM45 GNPTG ANTXR2 CNTN3 S100A6 HSPA8 PPIB PPP2CA PCCB CD9 VCL ORM2 PSME1 MANSC1 GLIPR2 PTPRG OGDH ROCK2 PVR DCPS PM20D1 AP1B1 C8G FCRL5 MTPN MAN2A1 ANXA4 INHBE MYH7 ST6GALNAC1 OTC PCYOX1 ENPP5 CBLN4 NAMPT REG1B PNP NUCLEOLIN NCAM1 CKAP5 PDLIM1 FCN1 NID1 CAND1 UBE2K BLMH DSG1 TSN DAG1 TREML1 APCS NUDC GCLM CYB5R3 RAB11A TNN MRC1 MID2 MAN1C1 RBBP4 IGFBP2 HAAO CROCC CDH13 SRGN TUBB TUBA1B ALDOA SOD3 CAP1 AHNAK CILP2 HSPA6 F11 ALDH6A1 SPARC HK3 ACTR2 APOA2 PRMT1 EEF1A1 MMRN1 ECM1 FETUB COL12A1 CLN5 ANPEP C1RL IDE SEMA4B SNED1 RTN4RL2 SMPDL3A TXNRD2 PSMB7 MEGF8 NOTCH3 CCL14 WDR44 ACTN4 CPS1 PON3 HSPA13 PROCR AGT MBL2 PKHD1L1 CAMP SPINK5 BPGM GP1BA LMNA SUOX PECAM1 S100A12 ITIH1 PRDX6 HSP90AA1 ACY1 SAA2 CD44 NME1-NME2 S100A4 FGB RNASE4 CALU ACTB OAF PKM LCP1 FGA FAH HSPA1B ICAM2 CP PCSK9 IGFBP5 LAMP2 SYNCRIP PON1 GOLM1 GPNMB B4GAT1 ADGRG6 GP6 MMP2 ALAD SERPINE2 ITGB1 ERAP2 ZYX GPI F9 CNN2 S100A8 PSAP TLN1 CFHR5 TALDO1 ACAN CNTFR ITIH2 UGGT1 MASP2 LUM GP5 MDH2 MLYCD PGLYRP2 GLUD1 PRKCSH MYL6 MAN1A1 TPD52L2 CTSL EPHX1 DKK3 NMI OLFM1 S100A9 ADAMTSL2 GSS LAP3 IGL LEPR MST1 IGF1 ANXA2 NECTIN1 CTSG ALCAM IL6ST NEO1 ACE CFHR2 APOM SCLY AKR1A1 INHBC TGOLN2 C6 CADM1 LYZ FGG NEB MPO F13A1 PLA2G7 CNTN4 GSTO1 TMSB4X LAMA2 GOLM2 CTSS IGF2 COL1A1 TPM2 GANAB TGFBI FLT4 TGFB1 PTPRZ1 MAT2B LY6G6F CD5L FLRT3 MMRN2 C16orf46 ICAM3 ANGPTL6 SPTBN1 TIMP2 SELENOP PCOLCE ANGPTL3 PRSS2 PDCD6IP SPP2 FH GPLD1 LTF FAM184B PDIA3 FGFR1 ACP1 MSN QSOX1 FN1 VASN CCT2 AOC3 LCAT ILF3 CENPE RNPEP L1CAM CLU OLFML3 BHMT RNH1 LRG1 UBE2L3 EHD3 CDH6 TUBA8 APOL1 C3 HSPA5 GGH EIF5A DSP VWF PRDX4 PPBP SLC38A10 LYPD3 HBG1 ENPP2 C1QC MOB1A PDIA6 WDR1 NOTCH2 FLNA PGM1 RAN CCN2 VCAM1 CPA1 APOC1 REEP5 CAPZB NANS PLEKHA6 ANG CSRP1 SELP CDH1 CAB39 ADH4 LIPC VNN1 SND1 ABI3BP IDH2 SSC5D MPIG6B HERC2 MYOC GCLC TPRG1 TIE1 EXT2 LAMB1 DMGDH IGFBP6 OMD MSLN CRTAC1 CFP F2 MAPRE2 GPX3 CHGA H6PD BLVRA ACTG1 ALDH7A1 TAGLN2 PRDX3 GBE1 XPNPEP1 UMOD AFM LGALS3BP MINPP1 NAGLU NUCB1 SERPING1 PEBP4 FSTL1 PYGL CDH2 C4BPB SPARCL1 TRHDE APOH CMPK1 FAM20C PFN1 APOB FUCA2
Column: 41598_2024_67072_MOESM2_ESM.xlsx-total_protein-Gene_names

Paper: PMC11251258
